Paper: PMC6336353
Gene lists read by software from the paper's tables and supplementary files (Rummagene). Names were converted to human gene symbols, whatever the organism studied; row order is not kept.

Column: ppat.1007535.s008.xlsx-Sheet1-Table_S1_Oligonucleotides
Caption: Oligonucleotides used for this study.(XLSX)  Click here for additional data file
Genes (10): GRB2, IL1R1, INPP5D, MALT1, PAG1, PDLIM7, PLCG1, PRDM1, RAC1, SOS1
